Paper: PMC5288892
Source: Rummagene, which extracts columns of genes from supplementary tables. Genes are given as human symbols even where the study used another organism, and not in the table's order.

Column: 13075_2017_1220_MOESM1_ESM.xlsx-Sheet2-Table_S2
Genes (12): ERBB2, PTGDR, THOP1, HLA-DRB1, CARD6, SCPEP1, BPI, ME2, CRIP2, TP53, SLC29A1, CCDC88B

Column: 13075_2017_1220_MOESM3_ESM.xls-Sheet1-Unnamed_1
Genes (324): ACACB, PEX13, ABHD6, ERP29, FCRL1, TDRD10, CD226, DNASE1L3, RPP14, IFT81, USP6, NCOA5, ARPC3, IL6R, RABEP1, IRAK1, DNMT3L, RAPGEF6, TXNDC11, UNG, FLACC1, NIT1, CCR6, PUS10, PFDN2, CD40, TRAF6, MYO1H, CSF3, LONRF2, ARHGEF25, SDHC, IL3, PHF19, DOK6, ANKRD13A, RAB5B, CORO1C, METTL1, MANEAL, RPL3, INPP5B, GATA3, MTF1, FCGR2A, SLAMF7, GINM1, PRKCH, FCRL2, SDF2L1, ALKBH2, AARS2, SANBR, MMEL1, IL2, HECTD4, CASP8, SMIM20, RAD9B, TPD52, TAGAP, FNIP1, TSTD1, DHX33, CDK4, NR1I3, CTLA4, AGAP2, TCTN1, CD244, BRAP, TMEM258, NEUROD2, FCRL3, SUOX, PLD4, KCTD6, RTKN2, IRF4, PTPN2, DRC5, F11R, GPN3, C1orf122, B3GNT2, DDX6, TSPAN31, ATM, ZNF232, UBE3B, RASGRP1, UBE2L3, ANAPC7, LRRC18, RSBN1, CD83, CDK6, MPZ, PPP1R1B, DNAJC28, ZNF438, ARID5B, IFTAP, B4GALT3, HSP90AB1, HCFC1, GSDMB, ATF6, CCL21, ORMDL3, CEP43, PXT1, TTC34, PLCL2, FADS2, C12orf76, IL2RB, OS9, DAO, CFAP126, TSFM, FAM222A, CXCR5, NECTIN4, WDFY4, FCGR2B, RPS26, CCDC116, TRAK2, SLC12A5, AVIL, UFC1, NAA10, CFLAR, TRPV4, IL21, ACAT1, PDHB, PPTC7, ANXA3, ANKRD55, HVCN1, C1QBP, ERBB3, TNFAIP3, FADS1, FAM216A, ITLN2, STAT4, PRXL2B, GPR174, GRHL2, ZNF594, SPATA31F1, POGLUT3, FCER1G, KCTD10, RAG2, SSH1, KLHDC9, NAA25, ETV7, PTPN11, ARHGAP30, FCGR3A, AP1M2, FEN1, GLTP, MECP2, ITLN1, NPAT, C11orf65, USP21, ATP2A2, VPS29, TMEM50B, C5, MYL2, IKZF3, RAD51B, ACSL6, CD28, STRADB, MYRF, RAVER1, ZPBP2, IRF8, GART, AFF3, TYK2, USP30, MACIR, CD5, LY9, P4HA2, ADAD1, FDX2, FOXN4, ARAP1, IKZF4, TMEM116, USF1, ZC3H7A, TCHP, TRAFD1, EEF1AKMT3, ACAD10, ARHGAP4, TMEM187, EOMES, RENBP, ZGLP1, MVK, ADAMTS4, VPS37C, DEDD, CASP10, SLC22A4, COG6, NCK1, FCGR3B, SHE, LRRC3C, TNPO3, PPP1CC, FCRLB, PPIL4, TMEM151B, PDLIM4, MAPKAPK5, PXK, GIT2, SFTPD, YDJC, YRDC, REL, DUSP12, SLC44A2, SLC35B2, SVOP, PADI4, UBASH3A, ICAM3, PTPN22, JAZF1, NDUFS2, CUL5, PCP4L1, IRF5, AHNAK2, DEMA1, CD2, TNFRSF9, P2RY10, ICAM5, APOA2, ICAM1, FLNB, ACOXL, SNN, TNFRSF14, IFNGR2, FAM167A, IL2RA, ATXN2, MED1, PCCB, RCAN1, BLTP1, XPO1, FBXL20, FAM133B, CSF2, CCL19, SLC35G2, ICOSLG, CDK12, SPRED2, SLC22A5, STAG1, FCGR2C, SCIMP, ETS1, BLK, NFKBIE, HSPA6, CLNK, FCRLA, MMAB, CCDC63, PRR5L, IL20RB, PPOX, ATG5, USP34, PHETA1, NUP88, TRAF1, SYNGR1, CDK2, MED24, RPL6, B4GALNT1, CDC42SE2, PTPRC, ILF3, RPAIN, TEC, PSMD3, EPHA10, TOMM40L, STARD3, ALDH2, LBH, SH2B3, GSDMA, CUX2, CATSPERT, FCRL4, RAG1, AIRE, ICAM4, FAM76B, CYP27B1
